Gene lists read by software from the paper's tables and supplementary files (Rummagene). Names were converted to human gene symbols, whatever the organism studied; row order is not kept.

Genes (8): AEBP1, GPR37, MTHFD1, PARVG, PLXND1, RABGGTA, SLC22A4, TCN2
Column: fimmu-09-02284.nxml--Geneid
Caption: degrees of sequence of homology between these 9-mer and 15-mer peptides was observed (Table **2**)  MRD DRP 26, polymorphic HLA-bound (both class I & II) peptides derived from the same gene, with binding affinity values in the IC50, 0–50 nM rangeAGXT2AK9ASPMAVPR1ACATSPERDMC1RNOP56OR1I1OR4C3OR2T8DENND3FAM186AKRT19OTOFTUBA3EEXOC4MAGEL2MUC16TMPRSS9ZNF568

Genes (20): AGXT2, AK9, ASPM, AVPR1A, CATSPERD, DENND3, EXOC4, FAM186A, KRT19, MAGEL2, MC1R, MUC16, NOP56, OR1I1, OR2T8, OR4C3, OTOF, TMPRSS9, TUBA3E, ZNF568
Column: fimmu-09-02284.nxml--Geneids

Paper: PMC6193078
